Gene lists read by software from the paper's tables and supplementary files (Rummagene). Names were converted to human gene symbols, whatever the organism studied; row order is not kept.

Genes (99): ALDOC, ASF1B, AURKB, BIRC5, BRINP1, BUB1, BUB1B, CAMK2A, CCK, CCNA2, CCNB1, CCNB2, CCND1, CDC20, CDC45, CDCA5, CDCA8, CDK1, CDKN2C, CDT1, CENPF, CENPU, CHI3L1, CKS2, COL4A1, COL4A2, CRLF1, DDN, DTL, E2F1, ETNPPL, EZH2, FANCI, FCGBP, FOXM1, GABRD, GAS1, GJB6, GRIN1, GTSE1, HJURP, HPCAL4, HPSE2, IGFBP2, KIF11, KIF18B, KIF20A, KIF2C, KIF4A, KIFC1, LMNB1, MCM2, MELK, MKI67, MYBL2, NCAPG, NCAPH, NDC80, NEFM, NRGN, NTSR2, NUF2, NUSAP1, PACSIN1, PBK, PDPN, PHYHIP, PIMREG, PRC1, PTGDS, PTTG1, RRM2, SELL, SFRP2, SH3GL2, SLC14A1, SLC17A7, SLC1A2, SNAP25, SNCG, SPC24, SPC25, SYT1, TACC3, TIMELESS, TIMP1, TK1, TMSB15A, TMT1B, TOP2A, TP73, TPX2, TROAP, TYMS, UBE2C, UBE2T, USH1C, VSNL1, ZWINT
Column: CAM4-10-4644-s004.docx-0-gene
Caption: dataset of TCGA database. 100 TP73‐related differentially expressed protein‐coding mRNAs were screened out (Table **S3**)  Table S3  Click here for additional data file

Paper: PMC8267133
